Paper: PMC5527282
Gene lists read by software from the paper's tables and supplementary files (Rummagene). Names were converted to human gene symbols, whatever the organism studied; row order is not kept.

Column: ncomms16041-s4.xlsx-sheet1-Supplementary_Data_3_Predicted_upstream_transcription_factors_of_M_LPS_-_signatures_using_Ingenuity
Caption: Supplementary Data 3
Genes (438): AFF4, AIRE, ANKRD42, ARID3B, ARNT, ARNT2, ASCL1, ATF1, ATF2, ATF3, ATF4, ATF5, ATN1, BACH2, BARX2, BATF, BCL10, BCL11B, BCL3, BCL6, BCL6B, BCOR, BHLHE40, BMI1, BRCA1, BRCA2, CALR, CARM1, CBFA2T3, CBFB, CBL, CBX5, CC2D1A, CCND1, CCNE1, CCNT1, CDKN2A, CDX2, CEBPA, CEBPB, CEBPD, CEBPE, CGGBP1, CITED1, CLOCK, CNOT7, COPS5, CREB1, CREB3L1, CREBBP, CREM, CRX, CSHL1, CTNNB1, CYLD, DACH1, DAXX, DBP, DDIT3, DDX20, DEK, DLX2, DMTF1, DTX1, E2F1, E2F3, E2F4, E2F5, E2F6, EBF1, ECSIT, EED, EGR1, EGR2, EHF, EHMT2, ELF1, ELF3, ELF4, ELK1, ELK3, ELOA, EMX2, EOMES, EP300, EPAS1, EPC1, ERF, ERG, ETS1, ETS2, ETV5, EZH2, FIGLA, FOS, FOSL1, FOSL2, FOXA1, FOXA2, FOXC1, FOXC2, FOXD3, FOXG1, FOXH1, FOXL2, FOXM1, FOXO1, FOXO3, FOXO4, FOXP3, FUS, GATA1, GATA2, GATA3, GATA4, GATA5, GATA6, GFI1, GFI1B, GLI1, GLI2, GLI3, GLIS2, GMNN, GPS2, GRHL2, GSX2, GTF2B, HAND2, HBP1, HDAC1, HDAC10, HDAC2, HDAC3, HDAC4, HDAC5, HDAC6, HDAC7, HDAC8, HES1, HEXIM1, HEY1, HEY2, HEYL, HIC1, HIF1A, HIF3A, HLF, HLX, HMGA1, HMGB1, HMGN1, HNF1A, HNF1B, HNF4A, HNRNPK, HOXA1, HOXA10, HOXA5, HOXA7, HOXA9, HOXB13, HOXB5, HOXC6, HOXD10, HOXD3, HR, HSF1, HTT, HUWE1, ID1, ID2, ID3, IFI16, IKZF1, ING4, IRF1, IRF2, IRF3, IRF4, IRF5, IRF6, IRF7, IRF8, IRF9, IRX4, ISL1, JARID2, JUN, JUNB, JUND, KAT2B, KAT5, KDM3A, KDM5B, KLF1, KLF11, KLF2, KLF4, KLF6, LEF1, LHX1, LMO1, LYL1, MAF, MAFB, MAX, MBD2, MDM2, MECP2, MED1, MEF2A, MEF2C, MEF2D, MEIS1, MEOX2, MESP2, MITF, MNT, MRTFA, MRTFB, MSC, MSGN1, MSX1, MTA1, MTPN, MXD1, MXI1, MYB, MYBL2, MYC, MYCN, MYOD1, MYOG, NACA, NANOG, NCOA1, NCOA2, NCOA3, NCOA4, NCOR2, NEUROD1, NEUROD2, NEUROG1, NEUROG3, NFAT5, NFATC1, NFATC2, NFATC3, NFE2L2, NFIC, NFIL3, NFIX, NFKB1, NFKB2, NFKBIA, NFKBIB, NFKBID, NFKBIE, NFKBIZ, NFYA, NFYB, NKX2-1, NKX2-3, NKX2-5, NKX3-1, NLRC5, NOTCH1, NOTCH2, NOTCH3, NOTCH4, NPM1, NRIP1, NRL, NUPR1, OLIG2, ONECUT1, OTX2, PAX3, PAX6, PAX7, PCGF2, PDX1, PHB1, PHB2, PIAS1, PIAS4, PITX2, PML, POU2F1, POU2F2, POU4F1, POU5F1, PPARGC1A, PPARGC1B, PPRC1, PRDM1, PRDM5, PSMD10, PTF1A, PTTG1, PURA, PYCARD, RAX, RB1, RBPJ, RCAN1, RCOR1, REL, RELA, RELB, REST, RNF2, RSF1, RUNX1, RUNX2, RUNX3, RUVBL1, RUVBL2, RYBP, SATB1, SHOX, SIAH2, SIM1, SIN3A, SIRT1, SMAD1, SMAD2, SMAD3, SMAD4, SMAD5, SMAD6, SMAD7, SMARCA1, SMARCA2, SMARCA4, SMARCB1, SMARCD3, SMARCE1, SNAI1, SNCAIP, SOX1, SOX10, SOX11, SOX2, SOX3, SOX4, SOX5, SOX7, SOX8, SOX9, SP1, SP3, SP4, SPDEF, SPI1, SPIB, SPIC, SQSTM1, SREBF1, SRF, SRSF2, STAT1, STAT2, STAT3, STAT4, STAT5A, STAT5B, STAT6, SUPT16H, TAF4, TAF4B, TAF7L, TAL1, TARDBP, TBP, TBX1, TBX2, TBX20, TBX21, TBX3, TBX4, TBX5, TBXT, TCF12, TCF3, TCF4, TCF7, TCF7L1, TCF7L2, TEAD1, TEAD3, TEAD4, TEF, TFAP2A, TFAP2C, TFAP4, TFDP1, TFE3, TFEC, TGIF1, THRAP3, TLE1, TLX1, TLX3, TP53, TP63, TP73, TRIM24, TRIM29, TRPS1, TRRAP, TSC22D1, TSC22D3, TSG101, TSHZ3, TWIST1, USF1, USF2, VDR, VEZF1, VHL, WT1, WWTR1, XBP1, YAP1, YBX1, YY1, ZBTB16, ZBTB17, ZBTB20, ZBTB7A, ZBTB7B, ZFP36, ZIC3, ZMIZ2, ZNF202, ZNF217

Column: ncomms16041-s4.xlsx-sheet1-Unnamed_8
Caption: Supplementary Data 3
Genes (26): ATF6, CCAR1, CLOCK, FBXW7, GATA6, ID2, KDM5A, KLF15, KLF5, MED30, MYC, NFE2L2, NRF1, NRIP1, PPARGC1A, RB1, STAT3, STAT5A, STAT5B, STAT6, TFAM, TOB1, TP53, TP63, TP73, TRIM28

Column: ncomms16041-s3.xlsx-M_LPS_-_gene_signature-Supplementary_Data_2_Full_gene_list_of_M_LPS_-_signatures_as_defined_in_figure_3
Caption: Supplementary Data 2
Genes (1197): AARS1, ABCA1, ABCB1, ABCF1, ABHD16A, ABHD2, ABI1, ABRACL, ACBD3, ACOD1, ACOT7, ACSL1, ACSL5, ACTA1, ACTL7B, ACTN1, ACTR3, ACVR1, ADAM17, ADAMTS4, ADAR, ADGRB1, ADHFE1, ADM, ADORA2A, ADORA2B, ADPRH, AEBP2, AEN, AFF1, AFG2A, AFTPH, AGFG1, AGRN, AGTRAP, AIDA, AK4, AKAP4, AKNA, AKT3, ALDH3A1, ALG9, ALPK2, ANKFY1, ANKIB1, ANKRD17, ANXA7, AP3B1, AP3B2, APBB1IP, API5, APOBEC3B, APOBR, APPBP2, APPL1, APTX, AQP9, AQR, ARCN1, AREG, ARF4, ARFRP1, ARG2, ARHGAP35, ARHGEF2, ARHGEF3, ARHGEF40, ARID4B, ARID5A, ARIH1, ARIH2, ARL14EP, ARMCX3, ARPP21, ARRDC4, ART3, ASAP1, ASB13, ASCC2, ASNS, ATAD1, ATAD2B, ATF2, ATF4, ATL3, ATP10A, ATP11A, ATP11C, ATP13A3, AXIN1, AXL, AZGP1, AZI2, B3GNT2, BATF, BATF2, BATF3, BCL10, BCL2L11, BIRC2, BIRC3, BLOC1S4, BLZF1, BRAF, BRD2, BRIX1, BROX, BTG2, BZW1, C11orf68, C11orf96, C21orf91, C2orf76, C3orf38, C5AR1, C8orf33, CA13, CAB39L, CACYBP, CALCRL, CAMK2D, CAMLG, CAPZA2, CARHSP1, CASK, CASP1, CASP4, CASP7, CAV1, CCDC198, CCDC71L, CCDC86, CCDC93, CCL17, CCL22, CCL24, CCNC, CCND2, CCNG2, CCNJ, CCNL1, CCR9, CCRL2, CD14, CD274, CD2AP, CD2BP2, CD38, CD40, CD44, CD47, CD70, CD80, CD83, CD86, CDC37, CDC73, CDH16, CDK5R1, CDK6, CDKN1A, CDV3, CDYL, CEBPD, CEMIP2, CEP350, CEP85, CEPT1, CFLAR, CH25H, CHAC1, CHD1, CHIC2, CHMP4B, CHUK, CIAO2B, CISH, CITED2, CKLF, CLCF1, CLCN5, CLCN6, CLDND1, CLEC3B, CLEC5A, CLIC4, CLINT1, CLIP4, CLMP, CLN5, CLOCK, CLP1, CMPK2, CMTM6, CMTR1, CNEP1R1, CNIH4, CNOT2, CNOT4, CNOT7, COG2, COP1, COX15, CP, CPD, CPN2, CPNE2, CPSF2, CR1L, CREB1, CRK, CRKL, CRLF3, CS, CSDE1, CSF1, CSF2, CSNK1A1, CST7, CUEDC1, CUL2, CXCL10, CXCL16, CXCL3, CYBB, CYCS, CYSLTR2, CZIB, DAB2, DAPK3, DAXX, DAZ2, DBNL, DBR1, DCAF1, DCAF13, DCBLD2, DCK, DCP1A, DCTN4, DCUN1D1, DCUN1D5, DDA1, DDHD1, DDIT4, DDX10, DDX17, DDX21, DDX24, DDX27, DDX3X, DDX60, DENND5A, DENR, DHX15, DHX58, DIMT1, DIS3, DLD, DLGAP4, DLL1, DLX3, DNAJA1, DNAJA2, DNAJB5, DNAJB6, DNAJC1, DNAJC13, DPF2, DR1, DTWD1, DUSP11, DUSP16, DUSP2, DUSP8, DYNC1LI1, E2F3, E2F5, E2F8, EBI3, EBNA1BP2, EDN1, EDNRB, EEF1E1, EFR3A, EGR1, EHD1, EIF1AX, EIF2AK2, EIF2S2, EIF2S3, EIF3C, EIF4E, EIF4E2, EIF4E3, EIF6, EIPR1, ELAVL1, ELL2, ELP5, ENDOD1, ENG, ENTR1, EPOP, EPS15L1, EPSTI1, ERAL1, ERAP1, ERBIN, ERCC8, ERGIC2, ERO1A, ERRFI1, ESF1, ESRRB, ESS2, ETF1, ETV6, EVI2A, EXOSC10, EXT1, EZR, F10, F3, FABP3, FAM107B, FAM133B, FAR1, FASTKD4, FBXL3, FBXO11, FBXO42, FBXW11, FCER1G, FCGR2B, FEM1B, FGL1, FITM1, FKBP5, FLNB, FMR1, FNBP1, FNBP4, FNDC3A, FRMD6, FUBP1, FYN, FYRD1, FZD1, FZD5, GABPA, GABPB1, GADD45B, GAS7, GATA1, GATAD2A, GBP2, GBP7, GCA, GCC1, GCH1, GDF15, GEM, GFI1, GFPT1, GFPT2, GFRA2, GGCT, GHITM, GIT2, GLCE, GMEB1, GMFB, GMPPB, GNA13, GNAI3, GNAQ, GNB4, GNPNAT1, GOLPH3, GOSR1, GOSR2, GPBP1, GPD2, GPR84, GPR85, GPR87, GPRC5C, GRAMD1A, GRHL1, GRIN1, GSPT1, GTF2B, GTF2F1, GTF2F2, GTPBP2, GTPBP4, GUCA2B, GYPC, HACD2, HAT1, HBEGF, HCK, HDC, HDIP1, HEATR6, HELZ2, HERPUD1, HIF1A, HIPK1, HIPK2, HIVEP1, HIVEP2, HIVEP3, HK2, HLA-G, HMGCR, HNRNPAB, HOMER1, HSP90AA1, HSPA5, HSPA9, HTR1B, HUS1, IARS1, IBTK, ICAM1, ICAM4, IDNK, IER2, IER3, IER5, IFI16, IFI35, IFIH1, IFIT2, IFITM3, IFNAR1, IFNAR2, IFNB1, IGF1R, IGF2BP1, IGSF8, IGSF9, IKBKB, IKZF1, IL10RA, IL12A, IL12B, IL13RA1, IL15, IL15RA, IL17RA, IL17RD, IL18, IL1RAP, IL1RN, IL23A, IL2RG, IL4R, INHBA, INO80, INPP5B, INTS12, IRF1, IRF2, IRF5, IRF7, IRF9, IRGM, ISG20, IST1, ITGA4, ITGA5, ITGAL, ITGAV, ITGB1, ITPRID2, JAG1, JAK1, JAK2, JARID2, JDP2, JUNB, KALRN, KATNA1, KATNBL1, KBTBD2, KCND3, KCTD10, KCTD5, KDM7A, KEAP1, KHDRBS1, KIF1B, KIF3B, KIF5B, KLF3, KLF5, KLF6, KLF7, KLHL25, KMO, KMT5B, KPNA3, KPNA4, KPNA6, KREMEN1, KRI1, KRIT1, LAD1, LANCL2, LARP1, LBP, LCK, LCN2, LCP1, LCP2, LENG1, LGALS3BP, LGALS8, LGALS9B, LIF, LIG3, LIMS1, LIN7C, LMNB2, LMO4, LPAR1, LRRC8C, LRRK2, LSG1, LSM8, LTA, LTV1, LYN, LYRM1, LZTFL1, MACIR, MAD2L1, MAFF, MAFK, MAGOHB, MAK16, MAN2A1, MAP2K1, MAP2K4, MAP3K5, MAP3K8, MAP4, MAPK14, MAPK6, MAPK8, MAPRE1, MARCKSL1, MARK1, MARK2, MAT2A, MBOAT1, MCL1, MDFIC, MDM2, MDM4, MECP2, MED1, MED11, MED14, MED19, MED21, MED27, MED6, MED7, MEFV, MET, METTL6, MFSD1, MINDY3, MITD1, MITF, MLLT6, MMADHC, MMP10, MMP13, MMP14, MOB3B, MORC3, MORF4L2, MOV10, MRPL21, MRPL32, MRPS22, MRTFB, MS4A6A, MSANTD3, MSN, MTDH, MTF2, MTHFD2, MTHFR, MTMR14, MTMR7, MTPN, MTREX, MUL1, MVP, MYADM, MYBBP1A, MYC, MYCL, MYD88, MYL12B, MYNN, MYO10, MYO1C, MYO1G, N4BP1, NAA15, NACC1, NAE1, NAMPT, NARS1, NAT1, NCF1, NCK1, NCOA3, NCOA5, NDEL1, NEDD9, NEURL1, NFAT5, NFATC1, NFATC2, NFIL3, NFKB1, NFKB2, NFKBIA, NFKBIB, NFKBIE, NFKBIZ, NFXL1, NFYB, NIBAN1, NIF3L1, NMD3, NMI, NOC3L, NOCT, NOL11, NOP58, NOS2, NOTCH1, NOTCH2, NR3C1, NRAS, NRF1, NRIP3, NT5C3A, NUB1, NUBP1, NUDT9, NUFIP1, NUP54, NUP62, NUP98, NUPR1, OAF, OAS2, OAS3, OASL, OCSTAMP, OGFR, OLAH, OPA3, OSGIN2, OTUD4, P2RY14, P4HA1, PAFAH1B2, PALS1, PANK3, PAPSS2, PARP12, PARP8, PARP9, PCNX1, PDCD10, PDE12, PDE4B, PDGFRB, PDLIM5, PDPN, PDSS1, PDZD11, PELI1, PENK, PES1, PFKP, PHLDB1, PHLPP1, PHTF2, PHYKPL, PICALM, PIK3AP1, PIK3R1, PILRA, PIM3, PINX1, PIP5K1A, PITPNB, PKMYT1, PKP4, PLA1A, PLAAT3, PLAGL1, PLAGL2, PLAUR, PLCD1, PLCL2, PLCZ1, PLEC, PLEK, PLEKHA3, PLEKHF1, PLET1, PLK2, PLSCR1, PMEPA1, PML, PMPCA, PMPCB, PNP, POFUT2, POLA2, POLDIP3, POLR2C, POLR2G, POLR3C, POLR3D, POP4, POP7, PPA1, PPM1A, PPM1B, PPP1CB, PPP1R11, PPP1R15A, PPP1R15B, PPP1R2, PPP2CB, PPP2R2A, PPP2R2D, PPP3CC, PPP4C, PPP4R1, PRDM1, PRDM4, PRELID3B, PREP, PRKCD, PRKCQ, PRKRIP1, PRKX, PRMT6, PRPF38A, PRPF40A, PSMA2, PSMB10, PSMB6, PSMB8, PSMB9, PSMD7, PSME1, PSME2, PSPC1, PSTPIP2, PTBP1, PTBP3, PTGES, PTGES3, PTGS2, PTPN11, PTPN12, PTPN2, PTPRC, PTPRJ, PTX3, PUM1, PUM2, PUM3, PURB, PWP1, PXN, RAB11A, RAB12, RAB22A, RAB32, RAB38, RAB3IP, RAB5A, RABGEF1, RALB, RAN, RANBP1, RAP1B, RAP2C, RARS1, RASA2, RASGRP1, RBBP8, RBM4, RBM43, RBM7, RBMS1, RBMX, RBPJ, RBPMS, RCAN1, RCL1, RCN1, RCSD1, RDH11, RDH12, RDX, REL, RELA, REPS1, RESF1, RFFL, RGS1, RGS3, RHBDD1, RHBDF1, RHOT1, RIOK2, RIPK2, RLIM, RMDN3, RND3, RNF11, RNF114, RNF135, RNF14, RNF141, RNF145, RNF19A, RNF19B, RNF2, RNF214, RNF225, RNF4, RNGTT, RNPC3, ROCK1, ROCK2, RPE, RPF2, RPL7L1, RPS6KA2, RPS6KA4, RPS6KC1, RRN3, RRP15, RRP7A, RRS1, RS1, RSAD2, RSL1D1, RSL24D1, RSPRY1, RTCB, RTP4, RWDD4, SAMD11, SAMHD1, SAMSN1, SAP30, SAR1A, SASS6, SAT1, SAV1, SBDS, SBNO1, SDAD1, SDC4, SEC22B, SEC23B, SEC24B, SEH1L, SEL1L, SEMA4A, SENP1, SERBP1, SERPINB2, SERPINE1, SERTAD1, SERTAD2, SESN2, SF3A3, SFPQ, SGMS1, SH3BGRL, SH3BP5, SHFL, SHMT2, SIAH2, SIX1, SKIL, SLAMF9, SLC11A2, SLC12A4, SLC15A3, SLC1A4, SLC23A2, SLC25A17, SLC25A22, SLC25A25, SLC25A37, SLC27A2, SLC30A6, SLC30A7, SLC31A1, SLC31A2, SLC35A3, SLC38A1, SLC39A14, SLC3A2, SLC4A7, SLC60A2, SLC71A2, SLC7A11, SLC7A2, SLC7A5, SLC7A7, SLC9D1, SLCO3A1, SLFN12L, SLFN13, SLU7, SLURP1, SMAD2, SMG8, SMIM7, SMNDC1, SMU1, SMYD5, SNAPC3, SNW1, SNX10, SNX20, SNX9, SOCS1, SOCS2, SOCS3, SOCS4, SOCS5, SOCS7, SOD2, SOWAHC, SP1, SPHK1, SPI1, SPINT2, SPPL2A, SPRED1, SPRY1, SPRYD7, SPTAN1, SPTBN2, SPTLC2, SQSTM1, SRC, SREBF2, SRFBP1, SRGAP2, SRPRA, SRSF2, SRSF3, SRSF6, SRSF7, ST3GAL1, ST3GAL3, ST8SIA1, ST8SIA4, STAM2, STARD3, STARD5, STAT1, STAT2, STAT5A, STAT5B, STAU1, STIP1, STK40, STX3, STX6, STXBP3, STXBP6, SUCO, SUFU, SUGT1, SUMO1, SUPV3L1, SURF4, SURF6, SUSD6, SUZ12, SWAP70, SYF2, SYK, SYNCRIP, SYNE2, TAB2, TAF7, TAGLN2, TANK, TAOK1, TAP1, TAP2, TAPBP, TAPBPL, TARS1, TASOR2, TBATA, TBK1, TBL1X, TCEA1, TCERG1, TCF15, TCF4, TCOF1, TDRD7, TENT2, TEX12, TEX15, TFAM, TFEC, TGIF1, TGM2, TGS1, THBS1, TIMELESS, TIMM10, TIMM17A, TIMM23, TIPARP, TIRAP, TJAP1, TLK2, TLR2, TLR3, TLR7, TLR8, TM2D1, TMEM11, TMEM128, TMEM135, TMEM168, TMEM183A, TMEM209, TMEM229B, TMEM243, TMEM39A, TMOD3, TMPRSS2, TNFAIP2, TNFRSF1B, TNFRSF8, TNFSF10, TNIP1, TNMD, TNPO3, TOE1, TOMM70, TOP1, TOR1AIP1, TOR1AIP2, TOR3A, TOX4, TPBG, TPM3, TPST1, TRA2A, TRA2B, TRAF1, TRAF2, TRAF5, TRAF6, TRAFD1, TREX1, TRIB1, TRIB3, TRIM13, TRIM21, TRIM25, TRIM26, TRIM35, TRIM6-TRIM34, TRIOBP, TRIP10, TRMT5, TRNT1, TSLP, TSPAN33, TSR1, TSR2, TTC1, TTC39B, TTC39C, TTL, TUT1, TXNDC9, TXNL1, TXNRD1, TYK2, TYW5, U2SURP, UBA3, UBA7, UBE2D2, UBE2D3, UBE2E1, UBE2F, UBE2H, UBE2N, UBE2S, UBE2V2, UBE2W, UBE2Z, UBE4A, UBR2, UBXN2A, UGCG, UPP1, USB1, USP12, USP15, USP16, USP18, USP25, USP3, USP47, USP9X, UTP11, UTP6, VAMP2, VASP, VAV3, VBP1, VCAM1, VCAN, VCL, VOPP1, VPS37C, VPS54, VTA1, WAC, WARS1, WASHC4, WDR33, WDR36, WDR43, WDR48, WDR5, WDR74, WNT8B, WRN, XIAP, XPO4, XRN1, XRN2, YARS1, YME1L1, YRDC, YTHDC1, YTHDF1, YWHAE, ZBP1, ZBTB3, ZBTB35, ZBTB37, ZBTB46, ZC3H11A, ZC3H12A, ZC3H7A, ZC3HC1, ZDHHC5, ZFAND3, ZFP36, ZFX, ZNF143, ZNF319, ZNF598, ZNFX1, ZNG1A, ZRSR2, ZUP1, ZYX
